Paper: PMC4016509
Gene lists read by software from the paper's tables and supplementary files (Rummagene). Names were converted to human gene symbols, whatever the organism studied; row order is not kept.

Column: 1471-2407-14-107-S1.doc-0-Gene
Caption: 2-fold were identified in siATAD2-transfected Huh7 cells compared to si-negative transfected controls (Additional file **1**)  Additional file 1: Table S1Genes differentially expressed in HCC after ATAD2 knockdown according to a Human Tumor Metastasis Real-time PCR Array  Click here for file
Genes (88): ACTB APC B2M BRMS1 CCL7 CD44 CD82 CDH1 CDH11 CDH6 CDKN2A CHD4 COL4A2 CST7 CTBP1 CTNNA1 CTSK CTSL CXCL12 CXCR2 CXCR4 DENR EPHB2 ETV4 EWSR1 FAT1 FGFR4 FLT4 FN1 FXYD5 GAPDH GNRH1 HGF HPRT1 HPSE HRAS HTATIP2 IGF1 IL18 IL1B ITGA7 ITGB3 KISS1 KISS1R KRAS MCAM MDM2 MET METAP2 MGAT5 MMP10 MMP11 MMP13 MMP2 MMP3 MMP7 MMP9 MTA1 MTSS1 MYC MYCL NF2 NME1 NME4 NR4A3 PLAUR PNN PTEN RB1 RORB RPSA SERPINE1 SET SMAD2 SMAD4 SRC SSTR2 SYK TCF20 TGFB1 TIMP2 TIMP3 TIMP4 TNFSF10 TP53 TRPM1 TSHR VEGFA
